Paper: PMC7791837
Source: Rummagene, which extracts columns of genes from supplementary tables. Genes are given as human symbols even where the study used another organism, and not in the table's order.

Column: 13059_2020_2208_MOESM3_ESM.xlsx-Table_S2_-_Candidate_genes-Unnamed_10
Caption: included: (1) state changes in module assignment; (2) DyNet [25] network rewiring scores; and (**3**)  Additional file 3. Large data Tables S1-S6. This file includes extended data tables that support the findings of this study
Genes (53): FGF10 NEUROD2 PAX6 SGPP1 TBR1 DLX3 PAX9 GATA6 PAX1 FGFR2 PITX2 SP8 ZMIZ2 DRAXIN DLX1 PXDN GSC FOXB1 OPN1SW FOXA1 DLX5 FGF20 PLXNA3 NOTCH1 JAG1 SMO FOXP2 CHL1 ACTR1B BMPR1A FGF3 JAG2 MSX2 RAX WNT1 SOX2 FOXA2 SHH PITX3 ZMIZ1 SPRY4 NKX2-5 PTCH2 PTCH1 NOTCH3 KRT4 GLI1 FGFR1 GLI2 SIX3 NRP1 NEUROD1 GLI3

Column: 13059_2020_2208_MOESM3_ESM.xlsx-Table_S2_-_Candidate_genes-Unnamed_11
Genes (54): FGF20 FGF3 BMPR1A TBR1 PTCH2 NOX5 SHH PTCH1 NRP1 PXDN NKX2-5 NOTCH3 FGFR1 SPRY4 GLI1 SMO FOXA2 PITX3 RAX MSX2 GSC RHAG WNT1 SOX2 FOXB1 JAG2 FOXP2 DLX3 OPN1SW DLX5 FGF10 NOTCH1 ZMIZ1 PAX9 CHL1 DRAXIN SGPP1 FGFR2 PAX1 PITX2 NEUROD1 GLI2 GLI3 SIX3 ACTR1B FOXA1 KRT4 JAG1 GATA6 NEUROD2 SP8 PAX6 ZMIZ2 DLX1
